Gene lists read by software from the paper's tables and supplementary files (Rummagene). Names were converted to human gene symbols, whatever the organism studied; row order is not kept.

Genes (25): ADA ATM BCL11B CHD7 CORO1A DCLRE1C EXTL3 FOXI3 HOXA3 IL2RB IL2RG IL7R JAK3 NHEJ1 NRAS PAX1 PNP PPA2 PTPN11 RAG1 RAG2 RECQL4 SGPL1 TBX1 TP63
Column: 10875_2023_Article_1450.nxml--Affected_gene
Caption: written informed consent for NBS and the transfer of data to the screening laboratory [**1**]  Clinical and laboratory core data of patients identified with severe congenital T-cell lymphocytopenia by TREC-NBS between August 2019 and February 2022IL2RGADAPNPRAG1JAK3BCL11BNHEJ1DCLRE1CIL7RARAG2–FOXN1 (HI)CORO1AIL2RB22q11.2CHD7TP632p11.2Trisomy 21PTPN11RMRPEXTL3FOXI3ATMPAX1PPA2RECQL4HOXA3SGPL1NRASTBX1

Genes (9): ATM CHD7 EXTL3 FOXI3 IL2RB PTPN11 RAG1 TP63 XK
Column: 10875_2023_Article_1450.pdf-4-Unnamed_4

Genes (8): CHD7 HOXA3 NRAS PAX1 PPA2 RECQL4 SGPL1 TBX1
Column: 10875_2023_Article_1450.pdf-5-Unnamed_4

Genes (26): ADA ATM BCL11B CHD7 CORO1A DCLRE1C EXTL3 FOXI3 FOXN1 HOXA3 IL2RB IL2RG IL7R JAK3 NHEJ1 NRAS PAX1 PNP PPA2 PTPN11 RAG1 RAG2 RECQL4 SGPL1 TBX1 TP63
Column: 10875_2023_1450_MOESM2_ESM.xlsx-Tabelle1-Gene_with_pathological_variant
Caption: Table 1 summarizes the clinical and laboratory core data of the API surveys; Table **S2**  Supplementary file2 (XLSX 3470 KB)

Paper: PMC9968632
